Source: Rummagene, which extracts columns of genes from supplementary tables. Genes are given as human symbols even where the study used another organism, and not in the table's order.

Genes (8): IL13, IL2, IL22, IL27, IL4, IL5, IL6, IL9
Column: ijms-25-08298.nxml-Table_1-Cytokinespg_mL

Genes (7): IL13, IL2, IL22, IL4, IL5, IL6, IL9
Column: ijms-25-08298.nxml-Table_2-Cytokine

Paper: PMC11311769
